Paper: PMC3102637 (part 2 of 3)
Gene lists read by software from the paper's tables and supplementary files (Rummagene). Names were converted to human gene symbols, whatever the organism studied; row order is not kept.

Column: 1471-2105-12-99-S2.XLSX-22_sigpathways_in_EA_P_0_001-Unnamed_154
Genes (6): CAMK4, HTR7, MAPK10, NFKBIA, SLC9A1, SPP1

Column: 1471-2105-12-99-S2.XLSX-22_sigpathways_in_EA_P_0_001-Unnamed_155
Genes (6): CAMK2A, LEP, MAPK13, NKX3-1, SOS1, SRC

Column: 1471-2105-12-99-S2.XLSX-22_sigpathways_in_EA_P_0_001-Unnamed_156
Genes (6): BRAF, CAMK2B, LEPR, MAP2K1, NOS2, SOS2

Column: 1471-2105-12-99-S2.XLSX-22_sigpathways_in_EA_P_0_001-Unnamed_157
Genes (6): BRAF, CAMK2D, LHB, MAP2K2, NRAS, THBS2

Column: 1471-2105-12-99-S2.XLSX-22_sigpathways_in_EA_P_0_001-Unnamed_158
Genes (6): CAMK2G, LHCGR, MAP2K3, NTRK1, THBS4, TIAM1

Column: 1471-2105-12-99-S2.XLSX-22_sigpathways_in_EA_P_0_001-Unnamed_159
Genes (6): ACTG1, LEF1, MAP2K5, MAS1, SLC25A31, TLN1

Column: 1471-2105-12-99-S2.XLSX-22_sigpathways_in_EA_P_0_001-Unnamed_160
Genes (5): ACTG1, MAP2K6, MC1R, PLCD4, WNT16

Column: 1471-2105-12-99-S2.XLSX-22_sigpathways_in_EA_P_0_001-Unnamed_161
Genes (6): MC2R, MYLK2, PDGFB, PRKX, TNR, VAV1

Column: 1471-2105-12-99-S2.XLSX-22_sigpathways_in_EA_P_0_001-Unnamed_162
Genes (6): CCKAR, MC3R, PDGFRA, TAOK1, TNXB, VAV2

Column: 1471-2105-12-99-S2.XLSX-22_sigpathways_in_EA_P_0_001-Unnamed_163
Genes (6): CCKBR, MC4R, PIAS4, PTPN7, VASP, VCL

Column: 1471-2105-12-99-S2.XLSX-22_sigpathways_in_EA_P_0_001-Unnamed_164
Genes (6): EZR, MC5R, PDGFRB, PTPRR, SPHK1, VAV1

Column: 1471-2105-12-99-S2.XLSX-22_sigpathways_in_EA_P_0_001-Unnamed_165
Genes (6): CACNA1I, MAP4K2, MTNR1A, MYH14, SUFU, VAV2

Column: 1471-2105-12-99-S2.XLSX-22_sigpathways_in_EA_P_0_001-Unnamed_166
Genes (6): CACNA1H, MTNR1B, PGF, PIP4K2C, RAC1, VCL

Column: 1471-2105-12-99-S2.XLSX-22_sigpathways_in_EA_P_0_001-Unnamed_167
Genes (6): CACNA1G, NMBR, PDGFD, PIK3CA, RAC2, VEGFA

Column: 1471-2105-12-99-S2.XLSX-22_sigpathways_in_EA_P_0_001-Unnamed_168
Genes (6): FGF23, NPY1R, PIK3CB, PLCZ1, RAC3, VEGFC

Column: 1471-2105-12-99-S2.XLSX-22_sigpathways_in_EA_P_0_001-Unnamed_169
Genes (6): ACTN4, NPY2R, P2RX6, PIK3CD, RAF1, VTN

Column: 1471-2105-12-99-S2.XLSX-22_sigpathways_in_EA_P_0_001-Unnamed_170
Genes (6): DIAPH3, MYLK3, NPY5R, PIK3CG, RAP1A, VWF

Column: 1471-2105-12-99-S2.XLSX-22_sigpathways_in_EA_P_0_001-Unnamed_171
Genes (6): ARPC5L, CD38, NTSR1, PIK3R1, RAP1B, ZYX

Column: 1471-2105-12-99-S2.XLSX-22_sigpathways_in_EA_P_0_001-Unnamed_172
Genes (6): GNA14, OPRD1, PDGFD, PIK3R2, PIP5K1A, RASA1

Column: 1471-2105-12-99-S2.XLSX-22_sigpathways_in_EA_P_0_001-Unnamed_173
Genes (5): ACTN4, OPRK1, PIP5K1B, PLCG1, RASA2

Column: 1471-2105-12-99-S2.XLSX-22_sigpathways_in_EA_P_0_001-Unnamed_174
Genes (5): CAPN2, OPRL1, PIP4K2B, PLCG2, RASGRF1

Column: 1471-2105-12-99-S2.XLSX-22_sigpathways_in_EA_P_0_001-Unnamed_175
Genes (5): OPRM1, PIK3R3, PLD1, RASGRF2, TLN2

Column: 1471-2105-12-99-S2.XLSX-22_sigpathways_in_EA_P_0_001-Unnamed_176
Genes (5): CACNG8, ITGA10, OXTR, PIK3R3, PML

Column: 1471-2105-12-99-S2.XLSX-22_sigpathways_in_EA_P_0_001-Unnamed_177
Genes (5): CACNG7, CYCS, ITGA10, ITGA8, P2RX1

Column: 1471-2105-12-99-S2.XLSX-22_sigpathways_in_EA_P_0_001-Unnamed_178
Genes (5): CACNG6, ITGA8, MYLK2, P2RX3, WNT4

Column: 1471-2105-12-99-S2.XLSX-22_sigpathways_in_EA_P_0_001-Unnamed_179
Genes (5): EGLN1, MYLK2, P2RX4, RELB, SSH2

Column: 1471-2105-12-99-S2.XLSX-22_sigpathways_in_EA_P_0_001-Unnamed_180
Genes (5): CAV1, P2RX5, PPARD, RPS6KA1, SCIN

Column: 1471-2105-12-99-S2.XLSX-22_sigpathways_in_EA_P_0_001-Unnamed_181
Genes (5): ACTN1, CAV2, P2RX7, PPARG, RPS6KA2

Column: 1471-2105-12-99-S2.XLSX-22_sigpathways_in_EA_P_0_001-Unnamed_182
Genes (5): ACTN2, CAV3, P2RY1, PRKCA, RPS6KA3

Column: 1471-2105-12-99-S2.XLSX-22_sigpathways_in_EA_P_0_001-Unnamed_183
Genes (5): ACTN1, FGF18, P2RY2, PRKCB, RRAS

Column: 1471-2105-12-99-S2.XLSX-22_sigpathways_in_EA_P_0_001-Unnamed_184
Genes (5): ACTN2, BDNF, FGF17, P2RY4, PRKCG

Column: 1471-2105-12-99-S2.XLSX-22_sigpathways_in_EA_P_0_001-Unnamed_185
Genes (5): CCND2, IQGAP1, MAPK1, MAPK12, P2RY6

Column: 1471-2105-12-99-S2.XLSX-22_sigpathways_in_EA_P_0_001-Unnamed_186
Genes (5): ARHGEF7, CCND3, CHP2, MAPK8, P2RY11

Column: 1471-2105-12-99-S2.XLSX-22_sigpathways_in_EA_P_0_001-Unnamed_187
Genes (5): MAP2K4, MAPK9, MYLK3, PLG, WASF1

Column: 1471-2105-12-99-S2.XLSX-22_sigpathways_in_EA_P_0_001-Unnamed_188
Genes (5): MAPK10, PLA2G2F, ROCK2, S1PR5, WASL

Column: 1471-2105-12-99-S2.XLSX-22_sigpathways_in_EA_P_0_001-Unnamed_189
Genes (5): BCAR1, FGD3, MAP2K1, P2RY13, SOS1

Column: 1471-2105-12-99-S2.XLSX-22_sigpathways_in_EA_P_0_001-Unnamed_190
Genes (5): ARHGEF1, AVPR1A, CDC42, MAP2K2, SOS2

Column: 1471-2105-12-99-S2.XLSX-11_sigpathways_in_AA_P_0_001-Unnamed_5
Genes (9): ADCY1, AKT3, CALCRL, CDH2, CEL, GALNT6, GNA13, PLXNC1, RAPGEF3

Column: 1471-2105-12-99-S2.XLSX-11_sigpathways_in_AA_P_0_001-Unnamed_6
Genes (9): ADCY1, ADCY2, CACNG3, CDK5, GALNT5, KCNMB2, NMUR1, PAK4, PPP1R17

Column: 1471-2105-12-99-S2.XLSX-11_sigpathways_in_AA_P_0_001-Unnamed_7
Genes (9): ADCY2, CACNG2, CFTR, CYSLTR1, GALNT13, LAMC3, PAK4, PLA2G4E, RAMP2

Column: 1471-2105-12-99-S2.XLSX-11_sigpathways_in_AA_P_0_001-Unnamed_8
Genes (10): ADCY3, ADCY8, CFTR, CGA, CRH, CTNNA1, GALNT15, MYL9, RAMP1, SEMA3A

Column: 1471-2105-12-99-S2.XLSX-11_sigpathways_in_AA_P_0_001-Unnamed_9
Genes (10): ADCY3, ADCY5, CREBBP, CRHR1, CTNNA2, GALNTL5, NPFFR2, RAMP3, SEMA6C, VAV3

Column: 1471-2105-12-99-S2.XLSX-11_sigpathways_in_AA_P_0_001-Unnamed_10
Genes (11): ADCY5, ADCY6, B3GNT6, CALML6, CHAD, CHRM1, CTNNB1, GPR83, IRAG1, PLCB1, SEMA6B

Column: 1471-2105-12-99-S2.XLSX-11_sigpathways_in_AA_P_0_001-Unnamed_11
Genes (11): ADCY6, ADCY7, CHRM2, COL1A1, DAG1, EP300, GALNT1, HRH3, MYL9, PLA2G2D, SEMA4F

Column: 1471-2105-12-99-S2.XLSX-11_sigpathways_in_AA_P_0_001-Unnamed_12
Genes (10): ADCY7, CHRM1, CHRM3, COL1A2, DES, GALNT2, GNA11, GNA13, PLCB1, SEMA4D

Column: 1471-2105-12-99-S2.XLSX-11_sigpathways_in_AA_P_0_001-Unnamed_13
Genes (11): ADCY1, ADCY8, CHRM2, CHRM3, COL2A1, DMD, GALNT3, GNA12, PLCD3, RPS6KA6, SEMA4B

Column: 1471-2105-12-99-S2.XLSX-11_sigpathways_in_AA_P_0_001-Unnamed_14
Genes (10): ADCY2, ADCY8, ADCY9, CHRM3, COL3A1, DSC2, GALNT8, GNAI1, GNAQ, SEMA3C

Column: 1471-2105-12-99-S2.XLSX-11_sigpathways_in_AA_P_0_001-Unnamed_15
Genes (11): ADCY3, ADCY9, CFL1, CHRM4, CHRM5, COL4A1, DSG2, GCNT1, GNAI2, GRIA1, SLC26A7

Column: 1471-2105-12-99-S2.XLSX-11_sigpathways_in_AA_P_0_001-Unnamed_16
Genes (11): ADCY5, CALML6, CHRM5, CHRNA7, CLCA1, COL4A2, DSP, GALNT18, GNAI3, GRIA2, NFAT5

Column: 1471-2105-12-99-S2.XLSX-11_sigpathways_in_AA_P_0_001-Unnamed_17
Genes (11): ADCY4, ADCY6, ADCY8, CFL2, CHRNA1, COL4A4, EMD, GALNTL6, GNAO1, GRIN1, PLA2G4E

Column: 1471-2105-12-99-S2.XLSX-11_sigpathways_in_AA_P_0_001-Unnamed_18
Genes (10): ADCY7, ADCY9, CHRNA2, COL4A6, CPA1, GCNT4, GNAQ, GRIN2A, ITGA11, PLCB1

Column: 1471-2105-12-99-S2.XLSX-11_sigpathways_in_AA_P_0_001-Unnamed_19
Genes (11): ADCY8, ADORA2A, ATP1B4, CHRNA3, COL5A1, CPA2, GALNT7, GJA1, GNAS, GRIN2B, UNC5D

Column: 1471-2105-12-99-S2.XLSX-11_sigpathways_in_AA_P_0_001-Unnamed_20
Genes (11): ADCY9, ADORA2B, CACNG5, CHRNA4, COL5A2, CPA3, DCC, GALNT10, GAST, GNAZ, GRIN2C

Column: 1471-2105-12-99-S2.XLSX-11_sigpathways_in_AA_P_0_001-Unnamed_21
Genes (11): ADRA1D, CACNG4, CHRNA5, COL6A1, CPB1, DPYSL2, GNAI1, GRIA1, GRIN2D, PLA2G4E, ST6GALNAC1

Column: 1471-2105-12-99-S2.XLSX-11_sigpathways_in_AA_P_0_001-Unnamed_22
Genes (11): ADORA2A, ADRA1B, C1GALT1, CHRNA7, COL6A2, CPB2, CTNNA3, EFNA1, GNAI2, GRIA2, GRM1

Column: 1471-2105-12-99-S2.XLSX-11_sigpathways_in_AA_P_0_001-Unnamed_23
Genes (11): ADORA2B, ADRA1A, CHRNB1, COL6A3, CTRB1, EFNA2, GALNT16, GNAI3, GRIA3, GRM5, ITGA6

Column: 1471-2105-12-99-S2.XLSX-11_sigpathways_in_AA_P_0_001-Unnamed_24
Genes (11): ADRB1, CHRNB2, COL11A1, EFNA3, GALNT11, GNAQ, GRID2, HRAS, ITGA1, MYL6B, SLC26A3

Column: 1471-2105-12-99-S2.XLSX-11_sigpathways_in_AA_P_0_001-Unnamed_25
Genes (11): ADCY4, ADRA1D, ADRB2, ARAF, CHRNB3, COL11A2, EFNA4, GALNT17, GNAS, GRM1, ITGA2

Column: 1471-2105-12-99-S2.XLSX-11_sigpathways_in_AA_P_0_001-Unnamed_26
Genes (11): ADRA1B, ADRB3, CHRNB4, COMP, EFNA5, GRM5, HRH2, ITGA2B, ITPR1, ST3GAL1, TPCN2

Column: 1471-2105-12-99-S2.XLSX-11_sigpathways_in_AA_P_0_001-Unnamed_27
Genes (11): ADRA1A, CALML6, CHRND, CLCA4, COL6A6, EFNB1, GUCY1A2, ITGA3, ITPR1, ITPR2, ST3GAL2

Column: 1471-2105-12-99-S2.XLSX-11_sigpathways_in_AA_P_0_001-Unnamed_28
Genes (11): CHRNE, CRK, DRD1, EFNB2, GALNT14, GUCY1A1, ITGA4, ITPR2, ITPR3, KCNU1, PLCB1

Column: 1471-2105-12-99-S2.XLSX-11_sigpathways_in_AA_P_0_001-Unnamed_29
Genes (11): ATP1B4, CHRNG, CRKL, CYP4A11, DRD5, EFNB3, GALNT12, GUCY1B1, ITGA5, ITPR3, KRAS

Column: 1471-2105-12-99-S2.XLSX-11_sigpathways_in_AA_P_0_001-Unnamed_30
Genes (11): AGTR1, CALML6, CTNNB1, EPHA2, GALNT4, GRIN3A, ITGA7, KCNJ1, PLA2G2D, PLA2G2E, PPP1R12A

Column: 1471-2105-12-99-S2.XLSX-11_sigpathways_in_AA_P_0_001-Unnamed_31
Genes (11): AGTR1, ATF4, DIAPH1, EDNRA, EPHA1, GCNT3, GNAQ, GRIN3B, HRAS, ITGA9, KCNJ2

Column: 1471-2105-12-99-S2.XLSX-11_sigpathways_in_AA_P_0_001-Unnamed_32
Genes (11): ADCYAP1R1, B4GALT5, DOCK1, EDNRA, EDNRB, EPHA3, GNAS, IGF1, ITGAV, KCNJ10, NRAS

Column: 1471-2105-12-99-S2.XLSX-11_sigpathways_in_AA_P_0_001-Unnamed_33
Genes (10): ADCY4, AMY2B, CALML5, EGF, EGFR, EPHA4, IGF1R, ITGB1, KCNJ15, RXFP2

Column: 1471-2105-12-99-S2.XLSX-11_sigpathways_in_AA_P_0_001-Unnamed_34
Genes (10): ADCY4, ARAF, EGFR, EPHA5, ITGB3, KCNJ16, LTB4R, PLA2G2E, PLCB1, PLCB2

Column: 1471-2105-12-99-S2.XLSX-11_sigpathways_in_AA_P_0_001-Unnamed_35
Genes (9): ARHGEF12, CNR1, ELK1, EPHA7, ERBB2, ITGB4, ITPR1, KCNK2, PLCB3

Column: 1471-2105-12-99-S2.XLSX-11_sigpathways_in_AA_P_0_001-Unnamed_36
Genes (9): CNR2, EPHA8, ERBB2, ERBB3, ITGB5, ITPR2, KCNQ1, PLA2G2D, PLCB4

Column: 1471-2105-12-99-S2.XLSX-11_sigpathways_in_AA_P_0_001-Unnamed_37
Genes (9): ADORA1, AKT1, EPHB1, ERBB4, ITGB6, ITPR3, KCNMB3, PPP1CA, SLC9A4

Column: 1471-2105-12-99-S2.XLSX-11_sigpathways_in_AA_P_0_001-Unnamed_38
Genes (10): AKT2, EPHB2, F2R, ITGB7, KCNMA1, KCNMB4, KRAS, MYLK, PPP1CB, TAAR9

Column: 1471-2105-12-99-S2.XLSX-11_sigpathways_in_AA_P_0_001-Unnamed_39
Genes (10): ATP1A1, EPHB3, GNA11, ITGB8, KCNQ1, PLA2G2C, PPP1CC, PTK2B, TAAR1, VEGFD

Column: 1471-2105-12-99-S2.XLSX-11_sigpathways_in_AA_P_0_001-Unnamed_40
Genes (10): ADORA2A, ATP1A2, EPHB4, GNA12, JUP, LAMB4, LYN, P2RX2, PPP1R1A, RHOA

Column: 1471-2105-12-99-S2.XLSX-11_sigpathways_in_AA_P_0_001-Unnamed_41
Genes (10): ADORA2B, ATP1A3, EPHB6, GNAQ, ITGA11, LAMA2, NOS1, PLA2G2C, PLCB1, PPP3CA

Column: 1471-2105-12-99-S2.XLSX-11_sigpathways_in_AA_P_0_001-Unnamed_42
Genes (10): ATP1A4, CRHR1, FLNA, GNA11, GNAS, LMNA, NRAS, PPP3CB, RAB8A, UNC5B

Column: 1471-2105-12-99-S2.XLSX-11_sigpathways_in_AA_P_0_001-Unnamed_43
Genes (10): ATP1A1, ATP1B1, ATP2A2, CRHR2, CYP4A22, FLNB, GNA15, PLA2G3, PPP3CC, SEMA3D

Column: 1471-2105-12-99-S2.XLSX-11_sigpathways_in_AA_P_0_001-Unnamed_44
Genes (10): ADORA3, ATP1A2, ATP1B2, FES, FLNC, GNAL, GUCY1A2, LEF1, PLA2G1B, PPP3R1

Column: 1471-2105-12-99-S2.XLSX-11_sigpathways_in_AA_P_0_001-Unnamed_45
Genes (10): ATP1A3, ATP1B3, CSH1, FLT1, GNAQ, GUCY1A1, NTNG1, PKP2, PLA2G2A, PPP3R2

Column: 1471-2105-12-99-S2.XLSX-11_sigpathways_in_AA_P_0_001-Unnamed_46
Genes (10): ABLIM3, ADRA1D, ATP1A4, ATP4A, CACNA2D3, FLT4, GNAS, GUCY1B1, PLA2G4A, PRKACA

Column: 1471-2105-12-99-S2.XLSX-11_sigpathways_in_AA_P_0_001-Unnamed_47
Genes (10): ADRA1B, ARHGEF12, ATP1B1, ATP4B, CACNG8, FN1, GRIN1, PLA2G2E, PLA2G5, PRKACB

Column: 1471-2105-12-99-S2.XLSX-11_sigpathways_in_AA_P_0_001-Unnamed_48
Genes (10): ADRA1A, ARAF, ATP1B2, CACNG7, CALML5, GRIN2A, PIP5K1C, PLCB2, PRKACG, SRGAP2

Column: 1471-2105-12-99-S2.XLSX-11_sigpathways_in_AA_P_0_001-Unnamed_49
Genes (10): ADRA2A, ATP1B3, CACNG6, GRIN2C, ITPR1, PIK3R5, PLCB2, PLCB3, PLXNB2, PRKCA

Column: 1471-2105-12-99-S2.XLSX-11_sigpathways_in_AA_P_0_001-Unnamed_50
Genes (10): ABL1, ACTB, ADRA2B, FXYD2, FYN, GRIN2D, ITPR2, PLCB3, PLCB4, PRKCB

Column: 1471-2105-12-99-S2.XLSX-11_sigpathways_in_AA_P_0_001-Unnamed_51
Genes (10): ATP2A1, CTSG, FYN, ITPR3, PLCB4, PPP2CA, PRKCG, RYR2, SHC2, SLC25A4

Column: 1471-2105-12-99-S2.XLSX-11_sigpathways_in_AA_P_0_001-Unnamed_52
Genes (10): ADRA2C, ATP2A2, GRM1, KCNK10, KCNMA1, LAMA1, MAPK1, NGEF, PPP2CB, SGCA

Column: 1471-2105-12-99-S2.XLSX-11_sigpathways_in_AA_P_0_001-Unnamed_53
Genes (10): ADRB1, ATP2A3, GRB2, GRM5, KCNMB1, MAP2K1, PPP2R1A, PRKACA, RND1, SGCB

Column: 1471-2105-12-99-S2.XLSX-11_sigpathways_in_AA_P_0_001-Unnamed_54
Genes (10): ADRB2, ATP2B1, GNAI1, MAP2K2, PPP2R1B, PRKACB, RAPGEF1, RHOA, SGCD, SLC25A5

Column: 1471-2105-12-99-S2.XLSX-11_sigpathways_in_AA_P_0_001-Unnamed_55
Genes (10): ADRB3, ARHGAP35, ATP2B2, GNAI2, GRPR, PLA2G2C, PRKACG, PRKCA, PRKX, SGCG

Column: 1471-2105-12-99-S2.XLSX-11_sigpathways_in_AA_P_0_001-Unnamed_56
Genes (10): ATP2B3, GNAI3, GPR156, GSK3B, HRH1, MYH11, PRKCA, PRKCB, RAF1, SLC8A1

Column: 1471-2105-12-99-S2.XLSX-11_sigpathways_in_AA_P_0_001-Unnamed_57
Genes (10): ATP2B4, DRD1, EPHA6, HRH2, MYL6, PARVB, PRKCB, PRKCG, RAP1A, TCF7

Column: 1471-2105-12-99-S2.XLSX-11_sigpathways_in_AA_P_0_001-Unnamed_58
Genes (10): DRD2, GSK3B, HTR2A, MYL11, MYLK, PLA2G3, PRKCG, PRKG1, RAP1B, TCF7L2

Column: 1471-2105-12-99-S2.XLSX-11_sigpathways_in_AA_P_0_001-Unnamed_59
Genes (10): ACTG1, DRD3, HGF, HTR2B, PLA2G1B, PPP1R12A, PRKG2, PRKX, RHOD, RPS6KA1

Column: 1471-2105-12-99-S2.XLSX-11_sigpathways_in_AA_P_0_001-Unnamed_60
Genes (9): ACTB, CACNA1C, DRD4, HRAS, HTR2C, MAPK1, PLA2G2A, PPP1R12B, RPS6KA2

Column: 1471-2105-12-99-S2.XLSX-11_sigpathways_in_AA_P_0_001-Unnamed_61
Genes (10): BIRC2, CACNA1D, DRD5, HTR4, ITGB1, MAP2K1, NPR1, PLA2G4A, RPS6KA3, SLC4A2

Column: 1471-2105-12-99-S2.XLSX-11_sigpathways_in_AA_P_0_001-Unnamed_62
Genes (10): AGTR1, BIRC3, CACNA1F, CHP2, HTR5A, KRAS, MAP2K2, NPR2, PLA2G5, SLC9A1

Column: 1471-2105-12-99-S2.XLSX-11_sigpathways_in_AA_P_0_001-Unnamed_63
Genes (10): AGTR2, BRAF, CACNA1S, HTR6, PLA2G3, PLCB2, RAF1, RHOA, SST, XIAP

Column: 1471-2105-12-99-S2.XLSX-11_sigpathways_in_AA_P_0_001-Unnamed_64
Genes (10): APLNR, CACNA1C, CACNA2D1, CALML5, HTR7, L1CAM, PLCB3, RYR1, SSTR2, TNC

Column: 1471-2105-12-99-S2.XLSX-11_sigpathways_in_AA_P_0_001-Unnamed_65
Genes (10): ABLIM1, CACNB1, CALM1, EZR, IBSP, ITPKA, PLA2G1B, PLA2G2F, PLCB4, S1PR1

Column: 1471-2105-12-99-S2.XLSX-11_sigpathways_in_AA_P_0_001-Unnamed_66
Genes (10): BRAF, CA2, CACNB2, CALM2, IGF1, ITPKB, LIMK1, LPAR1, PLA2G2A, PNLIP

Column: 1471-2105-12-99-S2.XLSX-11_sigpathways_in_AA_P_0_001-Unnamed_67
Genes (10): CACNA1A, CACNB3, CALM1, CALM3, IGF1R, ITPR1, LIMK2, PLA2G4A, PNLIPRP1, S1PR3

Column: 1471-2105-12-99-S2.XLSX-11_sigpathways_in_AA_P_0_001-Unnamed_68
Genes (10): CACNB4, CALM2, CALML3, EDNRA, ILK, ITPR2, MET, PLA2G12A, PLA2G5, PNLIPRP2

Column: 1471-2105-12-99-S2.XLSX-11_sigpathways_in_AA_P_0_001-Unnamed_69
Genes (10): CACNG1, CALM3, CAMK4, EDNRB, ITGA6, ITPR3, NCK1, PLA2G6, PLCB2, PRKCA

Column: 1471-2105-12-99-S2.XLSX-11_sigpathways_in_AA_P_0_001-Unnamed_70
Genes (10): ACTN4, CALML3, CAMK2A, F2, ITGA1, LHCGR, NFATC1, PLA2G10, PLCB3, PRKCB

Column: 1471-2105-12-99-S2.XLSX-11_sigpathways_in_AA_P_0_001-Unnamed_71
Genes (10): CAMK2A, CAMK2B, F2R, ITGA2, MYLK, NFATC2, PLA2G12B, PLCB4, PRKCG, TCF7L1

Column: 1471-2105-12-99-S2.XLSX-11_sigpathways_in_AA_P_0_001-Unnamed_72
Genes (10): CAMK2B, CAMK2D, F2RL1, ITGA10, ITGA2B, JMJD7-PLA2G4B, NFATC3, NOS1, PPP1CA, PRSS1

Column: 1471-2105-12-99-S2.XLSX-11_sigpathways_in_AA_P_0_001-Unnamed_73
Genes (9): CAMK2D, CAMK2G, F2RL2, ITGA3, ITGA8, NFATC4, NOS2, PPP1CB, PRSS2

Column: 1471-2105-12-99-S2.XLSX-11_sigpathways_in_AA_P_0_001-Unnamed_74
Genes (8): ACTN1, CAMK2G, ITGA4, NOS3, NRAS, P2RX2, PPP1CC, PRSS3

Column: 1471-2105-12-99-S2.XLSX-11_sigpathways_in_AA_P_0_001-Unnamed_75
Genes (8): ACTN2, ATP2A1, AVPR1A, ITGA5, LPAR3, MYLK2, PAK1, RAB27B

Column: 1471-2105-12-99-S2.XLSX-11_sigpathways_in_AA_P_0_001-Unnamed_76
Genes (8): ACTN3, ATP2A2, CCKBR, FPR1, ITGA7, PAK2, PRKACA, RAC1

Column: 1471-2105-12-99-S2.XLSX-11_sigpathways_in_AA_P_0_001-Unnamed_77
Genes (8): ATP2A3, CACNA2D2, FPR2, ITGA9, MYLK3, PAK3, PRKACB, RAP1A

Column: 1471-2105-12-99-S2.XLSX-11_sigpathways_in_AA_P_0_001-Unnamed_78
Genes (8): ATP2B1, CACNA2D4, FPR3, ITGAV, KCNE2, PLXNA1, PRKACG, RAP1B

Column: 1471-2105-12-99-S2.XLSX-11_sigpathways_in_AA_P_0_001-Unnamed_79
Genes (6): ATP2B2, ITGB1, NTSR2, PLXNA2, PRKCA, RYR2

Column: 1471-2105-12-99-S2.XLSX-11_sigpathways_in_AA_P_0_001-Unnamed_80
Genes (6): ATP2B3, FSHB, ITGB3, PLXNB1, PRKCB, SCTR

Column: 1471-2105-12-99-S2.XLSX-11_sigpathways_in_AA_P_0_001-Unnamed_81
Genes (6): FSHR, ITGB4, NTSR1, PLA2G2F, PLXNB3, PRKCD

Column: 1471-2105-12-99-S2.XLSX-11_sigpathways_in_AA_P_0_001-Unnamed_82
Genes (6): ATP2B4, GABBR1, ITGB5, PRKCE, SEMA5B, SLC4A2

Column: 1471-2105-12-99-S2.XLSX-11_sigpathways_in_AA_P_0_001-Unnamed_83
Genes (6): GABRA1, ITGB6, OXTR, PRKCG, SEMA4C, SLC9A1

Column: 1471-2105-12-99-S2.XLSX-11_sigpathways_in_AA_P_0_001-Unnamed_84
Genes (6): GABRA2, ITGB7, P2RX1, PPP3CA, PRKCH, SLC12A2

Column: 1471-2105-12-99-S2.XLSX-11_sigpathways_in_AA_P_0_001-Unnamed_85
Genes (6): BST1, GABRA3, ITGB8, P2RX3, PPP3CB, PRKCQ

Column: 1471-2105-12-99-S2.XLSX-11_sigpathways_in_AA_P_0_001-Unnamed_86
Genes (6): GABRA4, JUN, P2RX4, PPP3CC, PRKG1, TRPC1

Column: 1471-2105-12-99-S2.XLSX-11_sigpathways_in_AA_P_0_001-Unnamed_87
Genes (6): CA2, GABRA5, KDR, MAPK1, P2RX5, PPP3R1

Column: 1471-2105-12-99-S2.XLSX-11_sigpathways_in_AA_P_0_001-Unnamed_88
Genes (6): GABRA6, MAP2K1, P2RX7, PLA2G12A, PPP3R2, RHOA

Column: 1471-2105-12-99-S2.XLSX-11_sigpathways_in_AA_P_0_001-Unnamed_89
Genes (6): GABRB1, LAMA2, MAP2K2, MAPK1, PLA2G6, PLCE1

Column: 1471-2105-12-99-S2.XLSX-11_sigpathways_in_AA_P_0_001-Unnamed_90
Genes (6): DPYSL5, GABRB2, LAMA3, PDE1A, PLA2G10, PRKX

Column: 1471-2105-12-99-S2.XLSX-11_sigpathways_in_AA_P_0_001-Unnamed_91
Genes (6): GABRB3, LAMA4, PDE1C, PLA2G12B, PTGIR, SEMA3G

Column: 1471-2105-12-99-S2.XLSX-11_sigpathways_in_AA_P_0_001-Unnamed_92
Genes (6): GABRD, LAMA5, PAK6, PDE1B, RAF1, SLC4A4

Column: 1471-2105-12-99-S2.XLSX-11_sigpathways_in_AA_P_0_001-Unnamed_93
Genes (6): ACTA2, GABRE, JMJD7-PLA2G4B, LAMB1, PAK5, PDGFRA

Column: 1471-2105-12-99-S2.XLSX-11_sigpathways_in_AA_P_0_001-Unnamed_94
Genes (6): GABRG1, LAMB3, PDGFRB, PTK2, RAB11A, ROCK1

Column: 1471-2105-12-99-S2.XLSX-11_sigpathways_in_AA_P_0_001-Unnamed_95
Genes (6): CALML5, CCKAR, GABRG2, LAMC1, PLA2G2F, SRGAP1

Column: 1471-2105-12-99-S2.XLSX-11_sigpathways_in_AA_P_0_001-Unnamed_96
Genes (6): BRAF, CD38, GABRG3, LAMC2, PHKA1, SEMA6A

Column: 1471-2105-12-99-S2.XLSX-11_sigpathways_in_AA_P_0_001-Unnamed_97
Genes (6): ACTG2, ARHGAP5, GABRP, LRRC4C, PHKB, RAB3D

Column: 1471-2105-12-99-S2.XLSX-11_sigpathways_in_AA_P_0_001-Unnamed_98
Genes (6): CACNA1C, CLCA2, GABRR1, PHKG1, SEMA4G, SHC4

Column: 1471-2105-12-99-S2.XLSX-11_sigpathways_in_AA_P_0_001-Unnamed_99
Genes (5): CACNA1D, GABRR2, MET, PHKG2, RAC1

Column: 1471-2105-12-99-S2.XLSX-11_sigpathways_in_AA_P_0_001-Unnamed_100
Genes (5): CACNA1F, GALR1, MYL2, PLCB2, RAC2

Column: 1471-2105-12-99-S2.XLSX-11_sigpathways_in_AA_P_0_001-Unnamed_101
Genes (5): CACNA1S, GH1, MYL5, PLCB3, RAC3

Column: 1471-2105-12-99-S2.XLSX-11_sigpathways_in_AA_P_0_001-Unnamed_102
Genes (5): CALD1, GH2, MYLK, PLCB4, RASA1

Column: 1471-2105-12-99-S2.XLSX-11_sigpathways_in_AA_P_0_001-Unnamed_103
Genes (5): CALM1, GHR, NTN4, PLCD1, PPP1R12A

Column: 1471-2105-12-99-S2.XLSX-11_sigpathways_in_AA_P_0_001-Unnamed_104
Genes (5): CALM2, COL5A3, GHRHR, PLCG1, RGS3

Column: 1471-2105-12-99-S2.XLSX-11_sigpathways_in_AA_P_0_001-Unnamed_105
Genes (5): CALM3, GHSR, PAK1, PLCG2, ROBO1

Column: 1471-2105-12-99-S2.XLSX-11_sigpathways_in_AA_P_0_001-Unnamed_106
Genes (5): CALML3, GIPR, PAK2, PLN, ROBO2

Column: 1471-2105-12-99-S2.XLSX-11_sigpathways_in_AA_P_0_001-Unnamed_107
Genes (5): P2RY10, PAK3, PLA2G12A, PPID, ROCK1

Column: 1471-2105-12-99-S2.XLSX-11_sigpathways_in_AA_P_0_001-Unnamed_108
Genes (5): AVPR1A, CXCL12, GLP1R, PDGFB, PLA2G6

Column: 1471-2105-12-99-S2.XLSX-11_sigpathways_in_AA_P_0_001-Unnamed_109
Genes (5): CHP2, GLRA1, PDGFRA, PLA2G10, PPP3CA

Column: 1471-2105-12-99-S2.XLSX-11_sigpathways_in_AA_P_0_001-Unnamed_110
Genes (5): GLRA2, PDGFRB, PLA2G12B, PPP3CB, SEMA3F

Column: 1471-2105-12-99-S2.XLSX-11_sigpathways_in_AA_P_0_001-Unnamed_111
Genes (5): GLRB, MYLK2, PDPK1, PPP3CC, SEMA4A

Column: 1471-2105-12-99-S2.XLSX-11_sigpathways_in_AA_P_0_001-Unnamed_112
Genes (5): GNRHR, JMJD7-PLA2G4B, PGF, PPP3R1, ROBO3

Column: 1471-2105-12-99-S2.XLSX-11_sigpathways_in_AA_P_0_001-Unnamed_113
Genes (5): ARHGEF1, NPBWR1, PIK3CA, PPP3R2, SLIT1

Column: 1471-2105-12-99-S2.XLSX-11_sigpathways_in_AA_P_0_001-Unnamed_114
Genes (5): MYLK3, NPBWR2, PIK3CB, PRKACA, SLIT3

Column: 1471-2105-12-99-S2.XLSX-11_sigpathways_in_AA_P_0_001-Unnamed_115
Genes (5): CXCR4, PIK3CD, PPP1R14A, PRKACB, PRLHR

Column: 1471-2105-12-99-S2.XLSX-11_sigpathways_in_AA_P_0_001-Unnamed_116
Genes (5): PIK3CG, PRKACG, ROCK2, SEMA3B, UTS2R

Column: 1471-2105-12-99-S2.XLSX-11_sigpathways_in_AA_P_0_001-Unnamed_117
Genes (5): ARHGEF11, MCHR1, PIK3R1, PRKCA, SEMA6D

Column: 1471-2105-12-99-S2.XLSX-17shared_sigpathway_details-Unnamed_5
Genes (14): ADCY1, AKT3, CACNG3, CALCRL, CDH2, CDS1, CEL, GNA13, LAMC3, PLXNC1, RAPGEF3, SAT2, TUBA1B, TUBB3

Column: 1471-2105-12-99-S2.XLSX-17shared_sigpathway_details-Unnamed_6
Genes (13): ADCY1, ADCY2, CACNG2, CACNG3, CDIPT, CDK5, CHAD, KCNMB2, NMUR1, PAK4, PLCD3, PPP1R17, TUBB3

Column: 1471-2105-12-99-S2.XLSX-17shared_sigpathway_details-Unnamed_7
Genes (16): ADCY1, ADCY2, ADCY3, CACNG2, CGA, CKB, COL1A1, COX4I1, CYSLTR1, DGKA, LAMC3, PAK4, PLA2G4E, PLCD3, RAMP2, SLC9A6

Column: 1471-2105-12-99-S2.XLSX-17shared_sigpathway_details-Unnamed_8
Genes (20): ADCY1, ADCY2, ADCY3, ADCY5, ADCY8, CFTR, CGA, CKM, COL1A2, COX4I1, COX6A1, CRH, CTNNA1, DGKA, DGKB, MAP3K2, MYL9, NPFFR2, RAMP1, SEMA3A

Column: 1471-2105-12-99-S2.XLSX-17shared_sigpathway_details-Unnamed_9
Genes (21): ADCY2, ADCY3, ADCY6, CHRM1, CKMT1B, CKMT2, COL2A1, COX5B, COX6A2, CREBBP, CRHR1, CTNNA2, DGKB, DGKG, GPR83, MAP3K2, NPFFR2, RAMP3, SEMA6B, SEMA6C, VAV3

Column: 1471-2105-12-99-S2.XLSX-17shared_sigpathway_details-Unnamed_10
Genes (23): ADCY2, ADCY3, ADCY5, ADCY7, CALML6, CHAD, CHRM1, CHRM2, CKMT2, COL3A1, COX6A1, COX6B1, CPS1, CTNNB1, DGKG, DGKH, EP300, GPR83, HRH3, IRAG1, PLCB1, SEMA4F, SEMA6B

Column: 1471-2105-12-99-S2.XLSX-17shared_sigpathway_details-Unnamed_11
Genes (23): ADCY3, ADCY5, ADCY6, ADCY7, CHRM1, CHRM2, CHRM3, COL1A1, COL4A1, COX6A2, COX6C, CPS1, DAG1, DAO, DGKH, DGKQ, EP300, HRH3, MYL9, PLA2G2D, PLCB1, SEMA4D, SEMA4F

Column: 1471-2105-12-99-S2.XLSX-17shared_sigpathway_details-Unnamed_12
Genes (21): ADCY5, ADCY6, ADCY7, ADCY8, CHRM1, CHRM2, COL1A2, COL4A2, COX6B1, COX7A1, DAO, DES, DGKQ, GNA11, GNA13, NAGS, PLCB1, PLCD3, RPS6KA6, SEMA4B, SEMA4D

Column: 1471-2105-12-99-S2.XLSX-17shared_sigpathway_details-Unnamed_13
Genes (22): ADCY1, ADCY6, ADCY8, ADCY9, ALDH2, CALML6, CHRM2, CHRM3, COL2A1, COL4A4, COX6C, COX8A, DMD, GNA12, GNAQ, NAGS, PIP5K1C, PLCD3, RPS6KA6, SEMA3C, SEMA4B, TUBA3E

Column: 1471-2105-12-99-S2.XLSX-17shared_sigpathway_details-Unnamed_14
Genes (22): ADCY2, ADCY7, ADCY8, ADCY9, ADRA1D, ALDH1B1, ALDH2, CHRM3, CHRM5, COL3A1, COL4A6, COX7A1, CYC1, DSC2, GNAI1, GNAQ, GRIA1, NFAT5, PIK3R5, PLCB1, SEMA3C, TUBA3E

Column: 1471-2105-12-99-S2.XLSX-17shared_sigpathway_details-Unnamed_15
Genes (24): ADCY3, ADCY7, ADCY8, ADCY9, ADRB1, ALDH1B1, ALDH9A1, CFL1, CFL2, CHRM4, CHRM5, CHRNA1, CHRNA7, COL4A1, COL5A1, COX7A2, COX7B2, CST1, DSG2, GNAI2, GRIA1, GRIA2, INPP5J, PIP5K1C

Column: 1471-2105-12-99-S2.XLSX-17shared_sigpathway_details-Unnamed_16
Genes (23): ADCY5, ADCY8, ADCY9, ADRA1B, ALDH3A2, ALDH9A1, ATP1B4, CHRM5, CHRNA2, CHRNA7, CLCA1, COL4A2, COL5A2, COX7C, DAG1, DSP, GNAI3, GRIA2, GRIN1, IMPA1, NFAT5, PIK3R5, TUBA3D

Column: 1471-2105-12-99-S2.XLSX-17shared_sigpathway_details-Unnamed_17
Genes (24): ADCY6, ADCY8, ADCY9, ALDH3A2, CFL2, CHRNA1, CHRNA3, COL11A1, COL4A4, COL6A1, COX8A, CSNK1D, CST2, DES, EMD, GAMT, GNAO1, GRIN1, GRIN2A, IMPA2, INPP5J, PLA2G4E, UNC5D, UQCRQ

Column: 1471-2105-12-99-S2.XLSX-17shared_sigpathway_details-Unnamed_18
Genes (22): ADCY7, ADCY9, ADORA2A, ADRB1, CACNG5, CHRNA2, CHRNA4, COL11A2, COL4A6, COL6A2, CPA1, CST3, CYC1, DCC, DMD, GAMT, GNAQ, GRIN2A, GRIN2B, IMPA1, INPP1, ITGA11

Column: 1471-2105-12-99-S2.XLSX-17shared_sigpathway_details-Unnamed_19
Genes (24): ADCY4, ADCY8, ADORA2A, ADORA2B, AMD1, CACNG4, CHRNA3, CHRNA5, COL5A1, COL6A3, COX7B2, CPA2, CSF2, CSNK1D, CST4, DPYSL2, DRD1, GJA1, GNAS, GRIN2B, GRIN2C, IMPA2, INPP4A, UNC5D

Column: 1471-2105-12-99-S2.XLSX-17shared_sigpathway_details-Unnamed_20
Genes (25): ADCY9, ADORA2B, ADRA1D, ADRB1, AMD1, ATP1B4, CACNG5, CHRNA4, CHRNA7, COL11A1, COL5A2, COX8C, CPA3, CST5, CTSG, DCC, DRD2, EFNA1, EMD, GATM, GNAZ, GRIN2C, GRIN2D, INPP1, INPP5A

Column: 1471-2105-12-99-S2.XLSX-17shared_sigpathway_details-Unnamed_21
Genes (25): ADRA1A, ADRA1B, ADRA1D, CACNG4, CHRNA5, CHRNB1, COL11A2, COL6A1, CPB1, DPYSL2, DRD1, EFNA2, GATM, GLS2, GRIA1, GRIN2D, GRM1, INPP4A, INPP5B, ITGA11, LPAR1, MYH6, PLA2G4E, SERPINB1, UQCRQ

Column: 1471-2105-12-99-S2.XLSX-17shared_sigpathway_details-Unnamed_22
Genes (24): ADORA2A, ADRA1A, ADRA1B, ADRB1, CACNG5, CHRNA7, CHRNB2, COL6A2, COMP, CPB2, CTNNA3, DRD2, EFNA1, EFNA3, EGF, GLS, GLS2, GRIA2, GRM1, GRM5, INPP5A, INPP5D, LAMB4, MYH7

Column: 1471-2105-12-99-S2.XLSX-17shared_sigpathway_details-Unnamed_23
Genes (24): ADORA2B, ADRA1A, ADRB1, ADRB2, CACNG4, CHRNB1, CHRNB3, COL6A3, COL6A6, CTRB1, EFNA2, EFNA4, EGFR, GLS, GLUD1, GRIA3, GRM5, HRAS, INPP5B, INPPL1, ITGA6, LPAR1, MYL2, PLCB1

Column: 1471-2105-12-99-S2.XLSX-17shared_sigpathway_details-Unnamed_24
Genes (26): ADCY4, ADRA1D, ADRB1, ADRB2, ADRB3, ARAF, CHRNB2, CHRNB4, COL11A1, COX8C, DAG1, EFNA3, EFNA5, EGF, FN1, GLUD1, GLUD2, GNAS, GRID2, HRAS, INPP5D, ITGA1, ITPK1, MYL3, MYL6B, SLC26A3

Column: 1471-2105-12-99-S2.XLSX-17shared_sigpathway_details-Unnamed_25
Genes (27): ADCY4, ADRA1B, ADRA1D, ADRB2, ADRB3, ARAF, ATP1A1, CALML6, CHRNB3, CHRND, COL11A2, DMBT1, EFNA4, EFNB1, EGFR, GLUD2, GLUL, GRM1, IGF1, INPPL1, ITGA2, ITPKA, ITPR1, LAMB4, MYH6, PIK3R5, TUBB

Column: 1471-2105-12-99-S2.XLSX-17shared_sigpathway_details-Unnamed_26
Genes (26): ADCY4, ADRA1A, ADRA1B, ADRB3, ATP1A2, CHRNB4, CHRNE, COMP, DMBT1, DRD1, EFNA5, EFNB2, GLUL, GNA11, GOT1, GRM5, ITGA11, ITGA2B, ITGA6, ITPK1, ITPKB, ITPR1, ITPR2, MYH7, PLCB1, TPCN2

Column: 1471-2105-12-99-S2.XLSX-17shared_sigpathway_details-Unnamed_27
Genes (27): ADCY4, ADRA1A, ATP1A3, CALML6, CHRND, CHRNG, CLCA4, COL6A6, DRD5, EFNB1, EFNB3, GJA1, GNA15, GOT1, GOT2, GUCY1A2, ITGA1, ITGA3, ITPKA, ITPR1, ITPR2, ITPR3, KCNU1, MYL2, PLCB1, SV2C, TUBB

Column: 1471-2105-12-99-S2.XLSX-17shared_sigpathway_details-Unnamed_28
Genes (24): AGTR1, ATP1A4, ATP1B4, CHRNE, CRK, DRD1, EFNB2, EPHA2, FN1, GNA11, GNAL, GOT2, GRIN3A, GUCY1A1, ITGA2, ITGA4, ITPKB, ITPR2, ITPR3, KCNU1, KRAS, MYL3, P4HA3, PLCB1

Column: 1471-2105-12-99-S2.XLSX-17shared_sigpathway_details-Unnamed_29
Genes (24): ATP1A1, ATP1B1, ATP1B4, CHRNG, CRKL, CYP4A11, DRD5, EDNRA, EFNB3, EPHA1, GJA1, GNAI1, GNAQ, GP1BA, GRIN3B, GUCY1B1, ITGA2B, ITGA5, ITPR1, ITPR3, KRAS, P4HA3, PPP1R12A, PYCR2

Column: 1471-2105-12-99-S2.XLSX-17shared_sigpathway_details-Unnamed_30
Genes (26): ADCY4, ADCYAP1R1, AGTR1, ARG1, ATF4, ATP1A2, ATP1B2, CALML6, CTNNB1, EDNRB, EPHA2, EPHA3, GNA11, GNAI2, GNAQ, GNAS, GP1BB, GRIN3A, ITGA3, ITGA7, ITPR2, OCRL, PLA2G2D, PLA2G2E, PPP1R12A, PYCR2

Column: 1471-2105-12-99-S2.XLSX-17shared_sigpathway_details-Unnamed_31
Genes (27): AGTR1, ARG1, ARG2, ATF4, ATP1A3, ATP1B3, DIAPH1, EDNRA, EGFR, EPHA1, EPHA4, GNAI1, GNAI3, GNAQ, GNAS, GP5, GRIN3B, GUCY1A2, HRAS, ITGA4, ITGA9, ITPR3, LAMA1, NRAS, PLCB1, PLCE1, RXFP2

Column: 1471-2105-12-99-S2.XLSX-17shared_sigpathway_details-Unnamed_32
Genes (27): ADCY4, ADCYAP1R1, AMY1C, ARG2, ARHGEF12, ATP1A4, CALML5, CXCL1, DOCK1, EDNRA, EDNRB, EPHA3, EPHA5, FXYD2, GNAI2, GNAQ, GNAS, GP9, GUCY1A1, IGF1, INPP5K, ITGA5, ITGAV, LTB4R, MAOA, NRAS, OCRL

Column: 1471-2105-12-99-S2.XLSX-17shared_sigpathway_details-Unnamed_33
Genes (26): ADCY4, AMY2B, ATP1B1, ATP2A2, CALML5, CNR1, EGF, EGFR, EPHA4, EPHA7, ERBB2, GNAI3, GNAS, GUCY1A2, GUCY1B1, HSPB1, IGF1R, ITGA7, ITGB1, LAMA1, MAOA, MAOB, PLA2G2D, PLCB2, PLCE1, RXFP2
